Paper: PMC12080785
Gene lists read by software from the paper's tables and supplementary files (Rummagene). Names were converted to human gene symbols, whatever the organism studied; row order is not kept.

Column: pone.0323529.s001.docx-0-Antibody
Genes (12): CA9 MUC1 BRCA1 CD151 CD36 TSG101 SLC27A4 CD9 CD63 CA12 CD81 LAMP2
